Paper: PMC5240238
Source: Rummagene, which extracts columns of genes from supplementary tables. Genes are given as human symbols even where the study used another organism, and not in the table's order.

Column: 13058_2016_789_MOESM1_ESM.docx-6-Gene
Genes (11): HSPG2 CAVIN1 PIK3CA ATRX OR56B1 ATP11C CDH1 DOCK2 COX15 PROSER1 ROR1

Column: 13058_2016_789_MOESM1_ESM.docx-7-Gene
Genes (23): GLTPD2 BABAM1 SLC45A1 PTX4 PRDM5 MAP2K4 SMS UBE2A VGLL3 CFAP47 HAND1 AK7 NUBPL ARID4A ZNF341 DCAF12L1 LEPR SIX1 ATP8B1 AGAP2 PDHA1 RB1 NCAPG2

Column: 13058_2016_Article_789.nxml--Gene
Caption: most common somatic mutations, which co-existed in 3/4 LCIS and 3/4 ILC samples (Table **2**)  Whole exome sequencing of four invasive lobular cancer (ILC) samples and four lobular carcinoma in situ (LCIS) samples (one paired): mutations occurring in two or more samplesHSPG2ROR1SMG7TSSC1PIK3CADOCK2HAND1UTP23CACNB2COX15OR56B1DDX11PROSER1TPTE2PAK6CDH1PTRFATP11CATRX
Genes (19): TPTE2 CACNB2 HAND1 DOCK2 PIK3CA PAK6 PROSER1 CAVIN1 COX15 UTP23 ROR1 HSPG2 ATRX DDX11 SMG7 ATP11C CDH1 EIPR1 OR56B1
